Paper: PMC7672046
Gene lists read by software from the paper's tables and supplementary files (Rummagene). Names were converted to human gene symbols, whatever the organism studied; row order is not kept.

Column: Data_Sheet_1.XLSX-S2_SNVs-Gene
Caption: dynein-associated genes interpreted before, which encompass all known paralogs of these genes in zebrafish (**Supplementary Table S8**)  The zebrafish counting of post injection for each gene  Click here for additional data file
Genes (231): SLC38A6, ARMC12, EGFL7, TTC28, USP32, WNT1, PAH, FOXJ2, SNX27, ZNF680, DHX29, OR14I1, TMEM117, JAK3, PDHA2, CMBL, ALLC, ALDH1B1, ARHGEF38, KCNJ14, COL6A3, DNAJC9, HPS4, NPR1, GTF2IRD1, ARID5A, DUSP1, OR51F2, LAMC3, ACOT12, TMEM247, ALDH9A1, FAM219B, PLEC, ALS2, LRRC20, SIX5, CBR3, XDH, CNGA3, CARMIL2, SLC25A10, PAK4, SPMAP2, AHI1, PLA2G4E, FGD4, MYO9B, KCNH5, TMEM132B, CRIM1, UBN2, APBB2, MYPN, NFIB, TSHR, ST3GAL4, ROR1, AKR1B1, TMEM11, RIPOR2, PDE3A, GLI2, HMGXB3, SPG7, ARHGAP40, FGL2, GALC, CPS1, ALDH8A1, LINS1, DNALI1, OVCA2, KCTD14, PTCRA, THAP6, SCARF1, TMEM80, GRID2IP, ACYP1, PUM3, GRM4, FHIP1A, BRPF3, FN1, BTBD8, KLHL33, INO80, GJD4, SLC4A1, PLA2G4D, GHDC, FYRD1, PRRT4, TBC1D2, CPZ, CORO2A, STAB1, CHPF, CD2, C2CD4D, ANKH, DHX38, MACROD1, NFYC, NUP37, ATP10B, CELF1, ARFGEF2, APCDD1L, GAL3ST3, RUNX1T1, CNGB1, RRP12, SYNC, PKN3, RFC1, RASSF5, ASCC3, MAN1C1, UBAP2, AGMAT, DLEC1, SYNJ2, MGARP, ANKRD52, C1orf185, SLC6A18, LAMA5, ARHGAP1, NIPAL2, CLTCL1, SPTBN4, OTOF, HAGH, OR6C75, PKDREJ, SPEM2, NAPRT, NOP14, FOCAD, MYO7B, SAMD9, SLC12A8, NOTCH1, TTN, ANKK1, TJAP1, UBE2O, SPATA20, MYO18A, GDPGP1, MSLN, NOX5, UGT1A4, CDAN1, ZMYND10, ABHD4, BTBD7, TELO2, ZWILCH, PRSS57, CMYA5, STAB2, COL17A1, LGALS1, TFCP2, SMIM29, PTPRM, GLDC, ENOSF1, RRP1B, MERTK, AOPEP, TRIM36, IQCB1, KLC3, S100A16, HDAC4, PP2D1, ARHGEF28, OR6C65, ADGRL3, METRN, OTOL1, NUAK2, DNAH14, WDR53, ZFHX2, BMPER, GRIK5, CERCAM, KRTAP10-11, KHDC4, DOK6, KRT78, DNAAF1, PTPN23, NCKAP5, TNS1, LATS1, FIS1, LMAN2L, GLI1, NLRP14, MAPDA, EFR3A, CC2D2B, DNAH1, CTSC, ISY1-RAB43, PCNX1, BLTP1, SDK1, CUEDC2, WNT5A, PRF1, FCGRT, SCARA3, KIF18B, MUC1, DPYSL3, TRAF7, WDR87, COL3A1, SKA2, CFAP52, MRPL15, SRGAP1, NFATC2, POU6F1

Column: Data_Sheet_1.XLSX-S5_Clinical_SNVs-Gene
Genes (304): DYNC2H1, TECTA, HPS4, CSGALNACT1, SLC26A2, TNS1, ABCA6, ZNF562, ERLEC1, DCT, CACNA1H, SV2B, PRR5L, SEMA4D, ALDOB, CCDC116, ANGPTL5, PRRC1, PTPRB, GATA6, LRTOMT, OR1S1, CCDC150, TMEM41B, MALRD1, B3GNT3, GKAP1, EPPK1, KIF27, ARMC9, ATP8B2, FAM161B, NFIB, DNAH2, ZBED8L, NFS1, FGFR1, ALDH8A1, CFAP221, CNGB1, MUTYH, ITM2C, RIN3, AFF1, CELSR2, ANAPC5, DPCD, KBTBD12, IFT140, SFI1, FAT1, IFIH1, RAPH1, KRT78, TFCP2L1, DEPDC5, CAPN1, SLC4A4, PITPNM3, DYSF, GPC2, SLC13A1, NLRP12, TREH, ARHGAP10, PIGG, ZDHHC6, CNTN6, ZNF469, MUC6, RELN, AMIGO2, JAG1, PLAAT5, OTOP3, SLC7A14, FIGN, ALG3, AMPH, STK33, ACIN1, NPR1, TCF3, NUP210L, NCKAP5, LIG1, OR2C1, SGSM2, SPG21, BRD8, DHRS7, NACAD, DHX37, RYR3, SDK2, PLEC, HMCN1, ARMC3, RTCA, LAMB2, POLD1, LIMK2, SCG2, CACNB1, ABCA1, IQGAP2, H3-4, PAK4, DHRS9, CNOT1, ABCA10, VPS13C, ITLN1, PSMD9, ADCY10, QSER1, PCDHGB6, SLC27A4, ERCC6, NFAT5, SIGLEC1, ECRG4, ACSBG2, TBL3, TRIM24, PCDHA3, ABHD1, SMARCD2, PES1, SLC66A2, NSUN7, PCDHAC1, SAMD14, ZNF665, RCAN3, MED13L, AFG2A, PAWR, SLIT3, STAB1, NUP107, ANKHD1-EIF4EBP3, TERT, C15orf61, ACP7, CDON, MON2, FHDC1, CASZ1, NGB, UNC13B, CCDC125, ATP8A2, CALR, TTN, RFXAP, PSG1, MYH15, TRPM7, MEN1, FCN2, KHNYN, CYP1A1, CRMP1, LRIT2, OR51S1, CRLF1, NFYC, RPAP1, SLC25A10, UBAP1, CALHM1, DRD4, MACC1, KCNH4, UBAP2, TMEM263, TTC28, PON3, GZMM, MYH1, TMED3, SLC28A2, SLC8A3, FAM241A, ACE, KCTD14, OR6N2, LRIG1, RSRP1, FRAS1, ZFHX2, MYH2, ASXL3, MB21D2, DRAXIN, TTYH2, C7, PRTG, EGF, SOX1, MEPCE, NUDT22, CLASP1, CUEDC2, LAMB3, PRAG1, PTPRM, WNT1, TNFRSF13B, RRP12, CDH16, HHIP, POLG, LMF2, COL22A1, TLR4, PROKR1, CYP4V2, SFT2D3, DSP, LAMC2, TTLL9, HYCC1, CC2D1B, ECD, ADGRB2, SDK1, NDNF, ZC3H18, STRIP1, PERM1, TMEM198, CCDC88B, MRNIP, PPP4R1, RFC1, GALNTL5, ANKRD35, LRBA, ENOSF1, MYH7, SCIN, CNTNAP5, PDE4DIP, SETX, CFAP57, GOLGA5, STAC, OBSL1, OBSCN, NR2F6, LGALS12, CD2, DOCK5, ADAMTS19, ZNF878, DNAH3, DNER, YJU2B, EFEMP1, TFAP2E, CSMD2, PPP2R3A, IFT43, ABCF3, MGAT5, XIRP2, ANK2, YBX3, DNAH8, PLBD1, ZNF20, OR5D14, USP24, NRIP1, VPS13B, GPR162, GABRG3, ESR2, OIT3, AGRN, PAFAH1B2, DAW1, CAPN5, DNAJC18, EPX, ITGB6, ALLC, PDE11A, LMAN1, FCGBP, TGM3, HAT1, FREM2, PDZD9, UNC80, GOT2, TMEM273, TLR6, KIDINS220, CAPN14, SMYD1, STK10
